Paper: PMC9636225
Gene lists read by software from the paper's tables and supplementary files (Rummagene). Names were converted to human gene symbols, whatever the organism studied; row order is not kept.

Column: 12276_2022_867_MOESM1_ESM.pdf-0-Name
Caption: isolated from cells by TRIzol reagent, and first-strand cDNA was synthesized using a HiScript **1**  Supplemental material
Genes (17): IL6, SPI1, MRC1, ECHS1, CXCL10, CPT1A, CD274, IRF8, IL4, CXCL9, GAPDH, CD36, HADH, PGK1, IL10, PDCD1LG2, PDK1
